Source: Rummagene, which extracts columns of genes from supplementary tables. Genes are given as human symbols even where the study used another organism, and not in the table's order.

Genes (10): CGA DNAJA4 HSPA6 MT1A MT1B MT1E MT1F MT1H MT1X NQO1
Column: mmc2.xlsx-Caco2_24h_15_DEGs_annotation-Gene_Name

Genes (29): ALPP ANXA1 CYP1A1 EMP1 FYB1 HMOX1 KRT7 LBH MT1A MT1B MT1E MT1F MT1G MT1H MT1X MT2A NQO1 NRN1L OLR1 RGCC SLC30A1 SLC30A2 SLC7A11 SPP1 TAGLN TAP1 TRIB3 TXNIP VTCN1
Column: mmc4.xlsx-Caco2_24h_43_DEGs_annotation-Gene_Name

Genes (55): BAG3 CCN1 CSRP1 DDIT3 DDIT4 DEDD2 DNAJA4 DNAJB1 DNAJB4 DNAJB6 DUSP1 EGR1 EPHA2 FAM149A FHL2 FKBP4 FLNC GADD45B GCLM HEG1 HMOX1 HSPA4L HSPA6 HSPH1 JUN MAFF MCL1 MT1A MT1B MT1E MT1F MT1G MT1H MT1X MT2A NPPB NR4A1 OSGIN1 OVOL1 RGS2 SEMA6A SERPINE1 SERPINH1 SERTAD4 SESN2 SLC30A1 SLC30A2 SLC7A11 SQSTM1 SRXN1 TEX19 TRIB3 TXNRD1 VEGFA ZFAND2A
Column: mmc1.xlsx-Caco2_4h_93_DEGs_annotation-Gene_Name

Genes (123): ABLIM1 ACTA1 ADM AJUBA ATF3 BAG3 CALD1 CCN1 CCND1 CCND2 CEBPD CHORDC1 CNN2 COXFA4L3 CRYBG2 CSRP1 CSTF3 DDIT3 DDIT4 DEDD2 DEPDC1 DNAJA4 DNAJB1 DNAJB6 DUSP1 DUSP5 ENC1 EPHA2 ETS1 FAM149A FBLIM1 FHL2 FIGNL2 FKBP4 FLNC FOSL1 GADD45B GATA6 GCLM GJA1 GPR155 GPRC5A HEG1 HMOX1 HSP90AA1 HSPA4L HSPA6 HSPB1 HSPB8 HSPH1 IER5 ITGA2 JPH2 JUN KLF6 KLF9 LAYN LIMA1 LMCD1 MAFF MAP3K14 MBOAT7 MORC4 MT1A MT1B MT1E MT1F MT1G MT1H MT1X MT2A NECTIN2 NPPB NR4A1 OVOL1 PALM2AKAP2 PHLDB2 PRAG1 PROSER2 RGS16 RGS2 RHOU RUBCNL S100P SCARA3 SERPINE1 SERPINH1 SERTAD4 SESN2 SH3BP4 SIGLEC6 SLC20A1 SLC20A2 SLC30A1 SLC30A2 SLC7A11 SMAD3 SMAD7 SOX15 SPRED2 SRXN1 STXBP6 SYNJ2 TAGLN TAP1 TCIM TEX19 TGM2 THBS1 TIMP3 TNFRSF10B TNFRSF12A TPM4 TRIB1 TRIB3 TUFT1 TXNIP TXNRD1 VCL VEGFA ZBTB2 ZFAND2A ZYX
Column: mmc3.xlsx-Caco2_4h_189_DEGs_annotation-Gene_Name

Paper: PMC5615829
